Source: Rummagene, which extracts columns of genes from supplementary tables. Genes are given as human symbols even where the study used another organism, and not in the table's order.

Genes (9): ENTPD1, CD38, CD8A, CD27, CCR7, CD4, ITGAE, IL7R, PTPRC
Column: v1.xml-TABLE_1-T_lineage

Genes (9): CD4, IL22, CCR7, CD27, PTPRC, IL17A, CCR6, KLRB1, CD8A
Column: v1.xml-TABLE_1-B_lineage

Genes (9): IL4, CD4, PTPRC, CD27, CD8A, IL2, CD69, CD40LG, CCR7
Column: v1.xml-TABLE_1-NK_lineage

Genes (9): PTPRC, CD22, ITGAE, CD19, CD40, CD5, CD38, SDC1, MME
Column: v1.xml-TABLE_1-Dendritic_lineage

Genes (10): CD27, CD19, LOC102723407, CD80, CD86, CD38, CR2, MME, PTPRC, FCER2
Column: v1.xml-TABLE_1-Mono_lineage

Genes (9): LOC102723407, CD38, MME, FCER2, CD80, CD86, PTPRC, CD19, CD27
Column: v1.xml-TABLE_1-Unnamed_6

Genes (12): KLRB1, B3GAT1, NCAM1, CD5, FCGR3B, NCR3, TNFRSF8, CD8A, KLRD1, CD244, NCR2, PTPRC
Column: v1.xml-TABLE_1-Unnamed_7

Genes (9): TAC1, CD5, IL7R, FCGR3B, B3GAT1, CD69, PTPRC, CD8A, NCAM1
Column: v1.xml-TABLE_1-Unnamed_8

Genes (12): CD163, CD14, PTPRC, FCGR3B, CD4, FUT4, MRC1, CD36, CCR2, CD33, FCGR1A, ANPEP
Column: v1.xml-TABLE_1-Unnamed_10

Paper: PMC2990781
